Gene lists read by software from the paper's tables and supplementary files (Rummagene). Names were converted to human gene symbols, whatever the organism studied; row order is not kept.

Genes (6): C2 C3 C4A C5 C6 C7
Column: ijerph-17-04646.nxml--Geographical_Region
Caption: the semi-arid regions (C8). Further information on geography of these regions is showed in **Table 1**  Natural properties of geographical regionsC1C2C3C4C5C6C7C8

Paper: PMC7369724
